Paper: PMC6370192
Gene lists read by software from the paper's tables and supplementary files (Rummagene). Names were converted to human gene symbols, whatever the organism studied; row order is not kept.

Column: pone.0211878.s003.docx-0-Name
Caption: PCR Kit (Qiagen, Hilden, Germany). The gene-specific primers for PCR reactions are described in **S1 Table**  Oligonucleotide primers used for qRT-PCR.(DOCX)  Click here for additional data file
Genes (6): BRCA1, CCL4, PARP1, RAD51, REV1, XRCC4
